Paper: PMC9302435
Source: Rummagene, which extracts columns of genes from supplementary tables. Genes are given as human symbols even where the study used another organism, and not in the table's order.

Column: es2c00001_si_001.pdf-0-S22
Caption: es2c00001_si_001.pdf
Genes (9): RPS23, RPS29, RPS24, RPS28, RPS25, HTR1E, FAU, RPS26, RPS27
